Paper: PMC4531344
Gene lists read by software from the paper's tables and supplementary files (Rummagene). Names were converted to human gene symbols, whatever the organism studied; row order is not kept.

Column: srep12962.nxml--No
Caption: (CPA) (C), and collagen crosslinks (D, white arrow). The SHG/TPEF system employed 19 features (**Table 2**)  Univariate linear regression analysis of the 19 SHG morphological features (F1 to F19) and ISHAK fibrosis scoresF1F2F3F4F5F6F7F8F9F10F11F12F13F14F15F16F17F18F19
Genes (11): ATP5PF, F10, F11, F12, F2, F3, F5, F7, F8, F9, MAMLD1
